Source: Rummagene, which extracts columns of genes from supplementary tables. Genes are given as human symbols even where the study used another organism, and not in the table's order.

Genes (20): CDC42, CHP1, RAC1, RAC2, RAC3, RHOA, RHOB, RHOBTB1, RHOBTB2, RHOC, RHOD, RHOF, RHOG, RHOH, RHOJ, RHOQ, RHOU, RND1, RND2, RND3
Column: JEV2-11-e12264-s001.docx-3-Symbol
Caption: transmission electron microscopy (TEM) and nanoparticle tracking analysis (NTA) (details are described in the **Supplementary Methods**)  Supporting Information  Click here for additional data file

Paper: PMC9448875
